Gene lists read by software from the paper's tables and supplementary files (Rummagene). Names were converted to human gene symbols, whatever the organism studied; row order is not kept.

Genes (56): LGALS3 SLC1A3 COL8A1 KLF2 PRXL2A ITPR2 SCEL COL14A1 KRT13 CDC34 NFKBIZ ACKR4 AQP3 PTPRZ1 CYP24A1 SLC6A6 LASP1 WNT4 AXL ATP1B1 KRT14 LMO2 ADGRG1 HBEGF CD24 FST JAG2 NFKBIA ASS1 SOX21 POSTN HSPB9 PDCD4 PRLR COL17A1 ITIH5 KRT5 TPPP3 SOCS1 WNT6 HES1 FGFR3 LAMP3 TNC ALCAM TIPARP IRF1 S100A11 FGG RASSF9 LSAMP ANO1 PTGS2 IGFBP7 TRIB2 ANXA1
Column: mmc7.xlsx-C0-gene

Genes (110): SFN HACL1 F3 ABCA12 IDNK PCDH10 ABCD2 PHLDA2 CDKN1A GLRX CTSD SCEL ELOVL7 CSTA ANO1 SERPINB10 SLC16A6 NFKBIA MAFB PPL TMEM254 CNN2 SOX21 GK5 NEGR1 DSP CDKN2B POF1B MAP7 FANCC STBD1 VILL HGFAC SEMA3G GLTP DHDH MID1IP1 USP2 LGALS3 EPCAM PLK3 LMO2 CD9 GCAT CD36 SCCPDH SLC44A3 HSDL1 ZNF750 PDZK1IP1 ID1 GM2A SERPINF2 DBI ACSL1 MYCL HOPX DAAM1 S100A16 JUP CYP51A1 LMO7 LMNA NEU2 ALDH3A2 SCP2 DLGAP4 NTM SYTL4 CCDC92 SH3YL1 ELOVL4 SERPINB5 TFPI2 DYNLL2 ACKR4 HES1 GSTA4 UGP2 DUSP4 IRAK2 LPCAT3 TXN REEP6 MOGAT1 SLC25A17 KRT23 RPL22L1 PRLR ITPR2 ERP29 ACSBG2 EZR HEBP2 ASPG AOAH SPTSSB LGALSL TMEM68 FAM241A FARP2 AREG PDCD2 CTSA MACC1 HES4 OTULIN ELOVL6 KLF2 S100A11
Column: mmc7.xlsx-C1-gene

Genes (156): FXYD6 P2RX1 CRIP1 PALM2AKAP2 IFI27L2 LINGO1 RGS5 RGS9BP CRISPLD2 DMD COLEC11 CCDC88C AK1 TGM2 ARPP21 TF TUBB6 NEXN NIBAN1 CCDC80 AQP1 KCNMB1 SMOC1 ACTC1 ZNF503 COL4A1 RHOC TAGLN CDC42EP3 FXYD2 RNF122 DES SH3BGRL HSPB1 SYNM MSRB3 LMOD1 LAMA4 SLIT3 ASPN ANXA6 HSPG2 ANGPTL2 TPM2 RBPMS2 GPX3 OSR1 ACTA1 RGS16 CD99 C12orf75 DNAJB5 FST CPN1 MYL9 CNN1 IGFBP4 RYR2 S100A10 DPYSL3 HOXC10 RBM38 BCL2L10 LAMB2 IL11RA PHLDB2 ZEB2 PLPP1 PCP4 PDLIM3 GRTP1 SLN PRRX1 FERMT2 SMTN FHOD3 SORBS2 TWF1 CFL2 COTL1 GNG10 PPP1R12A RGS2 TPM1 FTH1 SESTD1 FAM13C GADD45A ACTA2 SYNPO2 ITGB3 TAGAP ECM2 DNAAF9 LTBP1 SLC6A6 MYL4 CD200 TLN1 KCNMA1 TSC22D1 ACTG2 PRRX2 PPP1R3C PDLIM7 SLCO2A1 HSPB7 FILIP1 CKB RASD2 CFC1 CALD1 SLC25A4 ID4 PGM5 ADIPOQ TNS1 JAM3 PDE5A MYO18A SOX18 PDK4 FN1 TMSB4X EEF1A2 PYGB PRUNE2 MYL6 TUBA1A RASL11A CAP2 RBM24 RHOQ ELOVL1 CLMP HTR1B DBNDD2 TIMP3 FMOD MYH11 ALDH1L2 BTC MYLK THYN1 FHL2 SSPN COL4A2 IGFBP7 POPDC2 CSRP1 MUSTN1 FHL3 VLDLR BAG2 ATF3 PPDPF
Column: mmc7.xlsx-C2-gene

Genes (126): DBI MDK VSNL1 LDHA MFAP2 PCYOX1L TPMT SOSTDC1 CRACD SCRN2 JAM3 BNC2 UNC5B SMAGP S1PR1 CPM DDRGK1 SLC16A1 GM2A SLC39A10 CYP1B1 RUNX2 TSPAN13 SLC49A4 SOX21 AQP9 ATP1A1 SH3YL1 HEYL CDK2AP1 BZW2 MRPS6 MTSS1 ID3 LPCAT3 RBIS SMOC1 PTPRZ1 LURAP1L APOD TRPS1 AGPAT5 NRP1 BAMBI BMP2 NEU2 ZNF503 FBXW7 LFNG PDAP1 SLC49A3 CD24 RUNX3 PIP4P2 CA9 HSP90AB1 FGFR3 MYH10 CTSZ TMSB15B SLC7A3 TBCA SLC5A6 PDCD4 TUBB3 RASD1 SMAD6 TUBB4B LBH CKB PXK TCF7 KIF26A CNDP2 AKR1D1 C1QL2 DLX3 PPP1R9B SLIT1 PYCR1 SLCO2A1 GNG4 GJA1 AHCY ID2 KRT6A MT3 TDRP TEKT5 MSX2 TSPAN1 LMNB1 FABP5 CSRP2 AKAP9 DLX5 NAV2 ELOVL1 DHDH SMS REEP6 BASP1 EFNB1 ABCC4 EAF2 PLK2 NPM3 MAFB CA2 TSPAN6 TXN ZFAND2A GCAT CBFB MAT1A GPR157 SLC1A4 CUX1 TUBA1A LY6E GSTA4 KRT75 TGFB3 TNFRSF19 EPCAM MT4
Column: mmc7.xlsx-C3-gene

Genes (122): ERP29 TGFB2 CSTA MAP7 LURAP1L INSIG1 EFEMP1 TXNDC5 MSMO1 HHEX TIPARP RPL22L1 EGR1 COL17A1 TIMP3 EPCAM HSDL1 HERPUD1 BLMH DHDH SCP2 PRXL2A TMEM268 SLC16A1 BARX2 PDZRN4 FAT1 MOGAT1 GJA1 HOPX S100A11 GCAT CLIC3 SOX9 GK5 CTSD AQP3 MGST3 GPR157 ATF3 PTHLH PTGS2 TUBB4B LRATD1 AKR1B10 FDFT1 CD9 KRT5 TPMT C1QTNF12 IRF1 SFN HSPB9 KRT23 ELOVL1 DBI KRT14 LDHA IGFBP2 CYP51A1 VSNL1 HES4 SMOX MT4 ADAMTSL1 KRT17 SLC25A17 BMP2 KRT6A SERPINB5 RNPEP GJB6 CCN3 ENDOU JUP TMSB4X CSRP2 CDKN1A LHFPL2 ADAMTS9 TNFRSF6B FDPS SREBF1 ID1 BOK AREG LAMB1 RCAN1 PAK1 PHLDA2 PDLIM5 TRIB2 SPTSSB GPC4 MTSS1 LGALSL SLC5A6 CNN2 TMEM254 TBX1 TMEM154 SDC2 EGR2 FABP3 TGFB3 SMAGP RASSF9 THBS1 HBEGF INHBB ITPR2 HSD3B1 FABP5 SIK1 LMCD1 BPGM IRAK2 NAV2 MT3 NTS SCD HMGCR
Column: mmc7.xlsx-C4-gene

Genes (206): PHEX MFAP5 TWIST1 KLF2 GNE AIF1L PCDHGC3 SOD3 COL5A2 NFASC LY6E GSN TIMP3 RARRES1 PPDPF NIBAN1 AEBP1 RAMP2 KCNK5 LGALS3 CLMP PDGFD FBLN2 IGFBP5 PPIC SFRP2 ECRG4 ISLR2 CHRDL1 TOM1L1 CPN1 CDH5 RASSF1 GFPT2 LAPTM4B WNT2B COL3A1 ANGPTL2 MMP27 QDPR DOCK10 HAS2 TENT5A LVRN HAPLN3 ADAMTS12 COL8A1 CD99 MAFB ACE NRXN1 OLFML1 DYNC1I1 IGFBP4 EMP1 PRRX1 FHL1 TWIST2 CDO1 FBN1 THY1 NRP1 CDH11 FSTL1 ELN ALDH1A3 THBS1 SPON2 FZD4 SPTSSA CCDC80 VEGFD ANXA1 TGM2 SOX9 OGN AKAP9 RHOC CPXM2 WNT5A HDAC4 MGLL COL1A2 CPM VCAN ZEB2 COL6A3 EFEMP1 PDIA5 ADD3 WNT16 TGFB2 TSKU LUM FBLN1 DLC1 ISLR MOXD1 ASPN HTRA1 TSPAN6 NFKBIA CXCL12 ENPP2 COTL1 ECM2 RARRES2 DLGAP4 PRDM8 SCARA5 SLC35E3 S100A4 DPYSL3 C1S FABP3 NEGR1 MMP2 GPC4 CTSV SRPX POSTN HIC2 PLPP1 BMP4 EPHB1 SH3KBP1 C12orf75 COL1A1 LAMB1 FTH1 PLPP3 LTBP2 MRAS AKAP12 GREM2 HS3ST1 CA9 OSR1 MARCKSL1 FAP DPT CFD TPPP3 VIM FN1 MAP1B TMSB4X SERPINF1 GSTT1 PCDH18 LCAT PDGFRL GPX3 SDC2 TNFAIP2 DCN SAT1 KAZALD1 SPARC SLC40A1 ITGBL1 IGF2 ADAMTS15 FBLN7 APOA1 LAMB2 PDK4 PMP22 EGR1 EBF3 LASP1 C7 RRBP1 MGP IFI27L2 CD34 PTGES S100A10 FGL2 NPR3 PLAC9 PTGDS QPCT OLFM1 PIK3R1 TIMP4 TFPI COL12A1 EMILIN2 LMAN1L OLFML3 BNC2 COL5A1 IL17REL FGF18 MITF NRN1 COL6A1 CYP4V2 TNFAIP6 CRIP1 CTSK PRRG1 TPST1 CCN1 COL6A2
Column: mmc7.xlsx-C5-gene

Genes (160): NASP KPNA2 SLC16A1 BUB1B LBR CUX1 PTTG2 GTSE1 UBE2S JAG2 PCNA KRT13 BRCA1 GINS1 CDC20 HELLS NDE1 NCAPH FEN1 ATP1A1 KIF15 TPX2 CENPF STMN1 AKR1D1 MSX2 TUBA1A INCENP TACC3 PRXL2A GJB6 HMGB3 DUT LMNB1 G2E3 MCM3 DIAPH3 SGO1 CKS1B THYN1 MELK SPC25 FAT1 PYCR1 PPP1R9B ECT2 NEK2 TCF7 SOX21 HMGB1 ASPM MT4 NDC80 TDRP PLK1 GSTA4 TOP2A GNG4 MT3 KRT14 CENPE ESPL1 RFC5 MCM5 EFNB1 PBK ATAD5 SLC7A3 HSP90AB1 MGST3 MYH10 KIF4B CENPK DLGAP5 ANLN NCAPH2 CDCA3 ZNF503 HMGB2 UHRF1 CENPS MEX3A CDK1 HMMR KIF20A TUBB4B ID3 CCNB1 CLTA SLC1A4 PDAP1 NUSAP1 SMC2 KIF11 GJA1 MRPS6 SLC39A10 AHCY CA2 DLX3 ID2 SOX9 UBE2C TTK TUBA1B NPM3 AURKA IGFBP2 ARHGAP11B MFAP2 CENPW BPGM TSPAN13 BARX2 CSRP2 LMNA SMC4 MCM6 BRCA2 CCN3 CENPH MDK RACGAP1 CENPX TGFB3 CDK2AP1 ADGRG1 NUF2 RRM2 CKAP2 MCM2 BASP1 GCAT CEP55 BIRC5 NMRK2 PRDX1 KIF2C SLBP UBE2N DLX5 KIF23 TBCA BHLHE22 TK1 KNSTRN TUBA3E H2AZ1 CHTF8 UBE2T CDK2 BZW2 LFNG RBIS BUB1 DGUOK CLSPN MAD2L1 COL14A1 BNC2
Column: mmc7.xlsx-C6-gene

Genes (199): NEU3 PMP22 SPTSSA TNFAIP6 ICOS DIO2 SOX10 STMN1 SLC24A5 CTSV CCK SCRN1 MVD ID3 C1QTNF6 TSPAN10 RHOQ DYNC1I1 ADIPOR2 FRZB ARHGDIB RRBP1 PLTP BRI3 ADGRG1 SLC49A4 UACA COXFA4L3 MGLL CXCL14 LPL STX7 SLC24A4 EAF2 TXN AKAP12 MARCKSL1 IFI6 CUX1 SYNGR3 HEYL RNPEP MARCKS RAB27A SAT1 S100B SLC16A1 DYNLT1 MAP7D3 ATP6AP1 PRLH PRDX6 GSTO2 PALM2AKAP2 RCAN1 ATP6V0A2 JCAD KCNJ2 PTN GM2A TGFB3 BZW2 PRKAG2 GSTA2 HPGDS PPP1R9B BAMBI FDPS ATP1A1 SLC16A6 RHOBTB3 FTH1 RRAD CTSD MITF CNTN1 CXXC5 PTPN5 CTSZ HIGD1C FKBP1B CTSA IFI27L2 TYR SYP RAB7A PALM CRYAB PTH2R PSCA PTGES HMGCS1 CTH KIF15 SCD TTC9 CDC42EP4 MLANA CTSK CFD BHLHE41 TUBA1A PCDHGC3 MSX1 GSTA3 RASSF2 GATA6 TBCA COMTD1 SCRG1 GNG10 GRP TRPM1 TRIB2 FABP9 TUBB3 TYRP1 SLC60A1 PMEL ROPN1L SEMA3G LRRC8B ITGB3 TTYH2 CLTA CD9 CFAP36 SUSD3 GPR143 PLSCR1 NPC2 SMAD6 C1orf216 VLDLR APOH SLC20A2 GNG2 CDK15 RGN ARPC1B CYP1B1 IFI30 MC1R PRDX1 SLC31A1 RBM38 TTR LAPTM5 BCL2L10 GJA5 ATP6V1C2 ASPG GJB1 RAB32 DNAAF9 FABP3 GPM6B SNX5 RARRES2 WEE2 ANKH SPON1 BASP1 NPY TUBA1B GNE DPYSL3 UBL3 HMGCR FAM241A C12orf75 PIP4P2 ARG2 CDK2 SLC38A11 RGS3 ATP1B1 CA2 KIT SDCBP TMSB4X SERPINE2 SLC7A5 PLXNA4 GPNMB CTSC IMPA1 HOXB7 QPCT KCNJ8 RASGRP3 GEM IGFBP4 CLVS2 ID4 RAC2 TSPAN6 LBH CNDP2
Column: mmc7.xlsx-C7-gene

Genes (156): IL2RB TLN1 ICOS LASP1 TCF7 BRI3 C1QB SOCS1 COTL1 KIF21B TRAF3IP3 TXNDC5 RFC5 RNASE6 THYN1 HSPB9 MRPS6 SPI1 C1QC S100A4 IRF4 KLF2 TF BASP1 COLEC12 FYB1 PRDX1 IFNG TAGAP PMAIP1 DUSP5 ARHGDIB GNG2 ASS1 TSC22D1 HES4 HOPX RASSF2 IGLL1 LAMP3 LITAF RGS2 TNIP2 MAP7D3 TNFSF13B CCR8 LAPTM5 IFI30 ADIPOR2 BOK PTPRC HCLS1 RAC2 TMSB4X VIM TMSB15B GADD45G KCTD4 CD1C PALD1 RAMP1 LY6E GPR183 P2RY4 ADGRG1 RASSF1 SH3BGRL EZR RASGEF1A LFNG CD74 RGS3 CCL1 BCL2A1 CD3D ARPC1B CST7 ZAP70 CD83 RGS10 OASL TESC H2AZ1 TTR HSP90AB1 ARAP3 HMGB2 CXCR4 CRIP1 MTSS1 ATP1B1 CTSK IL7R PLTP PLK2 HAVCR1 TNFRSF6B ATF3 UBL3 CD48 P2RY13 MARCKS C1QA MID1IP1 CTSA SAT1 TIPE1 PLK3 ITGB2 ANXA6 COXFA4L3 GRAP2 AIF1L CCL17 UBE2C SOCS3 AGTR2 CDKN1A HERPUD1 FCER1G FTH1 S100A10 CXCL8 CCR5 DYNLT1 ID2 PLAC8L1 CD28 ASPM LCP1 GNLY XCL1 CCL4 IL2RG ODC1 GPR18 ARHGAP15 ARL4A TNFRSF18 EGR1 CSF1R TUBA1A HMGCR SLA FLI1 RGS1 RUNX3 JAK3 CDK2AP1 ALOX5AP NMRK2 FMNL1 LMNA CD3E LIMD2 BIRC3
Column: mmc7.xlsx-C8-gene

Genes (181): FLT1 MMP23B TWIST1 SERPINE2 ADAMTS1 FN1 COL6A3 LRRC17 TLN1 OLFML3 YPEL2 SPARC COL3A1 TGFB2 ECM2 ASPN TGFB3 GUCY1A1 THY1 PXDC1 HTRA1 CRISPLD2 PROM1 LIMD2 IRF7 FHL5 RHOC MAP7D3 JAM3 HSPB7 ADAMTS9 GUCY1A2 TPM2 ANO1 IL15 EBF3 HSD17B7 GPC3 TMEM61 EPAS1 COL5A2 CALD1 PPIC ANGPTL2 ID3 RCSD1 ADAMTS15 PIK3R1 ST6GAL1 TNS1 ANXA6 THYN1 BMP4 FKBP11 TPM1 ACTA2 NR2F2 PCDHGC3 DKK3 RGS3 IFI6 AGPAT5 RASD1 SLN DLL1 COL18A1 PPP1R3C SEMA5A RNF122 PHLDB2 TFPI COLEC11 LAMB2 RGS5 LBH SLC44A3 ARAP3 ZEB2 CDKN2A ELN COL4A2 CCN1 KCNJ8 AIF1L TENT5A MYL9 MGP TIMP3 COL6A2 STAB1 COL5A1 IGFBP7 COL1A1 RASSF2 NANOS1 FOXC2 F10 COL12A1 LAMB1 MICAL2 LASP1 GEM PRRX1 ARPC1B DIO2 LOXL2 VIPR2 PDE5A SORBS2 DPEP1 MSRB3 TMSB4X ANGPT2 NRP1 THBS1 RARRES2 PROCR TNNC1 LAMA4 TMSB15B S100A4 CHGB GNG10 PLSCR1 ACVR2B VIM G0S2 RRBP1 MMP2 TGFBI ATOH8 RBPMS2 FXYD6 RGS4 HTR1B BOK FAT1 GPR20 DCN IL13RA2 LMOD1 ARHGDIB INSRR HEY1 HEYL ITIH5 DBNDD2 COL4A1 GSTT1 MYL6 LMAN1L IL33R FTH1 COL1A2 ALKAL2 LUM ANGPTL1 ENG MUSTN1 AXL S100A10 RERGL S100A1 ATP1B4 PALM2AKAP2 CRIP1 HSPB9 AEBP1 PPP1R17 ADAMTS12 C1QTNF5 CTSK CLEC3B RAMP3 SDC2 ID4 GNLY ACTC1 PMP22 ADIPOQ SOD3
Column: mmc7.xlsx-C9-gene

Genes (279): PRRX1 LRRC17 MITF FN1 CLMP CRMP1 CNMD LTBP1 SCARA5 ADAMTS17 DRAXIN TWIST2 PTN ITIH5 SH3BGRL ESR1 NR2F2 AKR1D1 DKK3 SMOC1 SDC2 SRD5A2 BMP2 SOSTDC1 RUNX3 LHFPL2 FBLN1 GGT5 JCAD TSPAN6 COL1A2 PENK PTX3 GNG2 AKR1B10 FNDC1 GSN WNT5A QDPR MSX1 GFPT2 COL13A1 PRRG1 MARCKSL1 ZEB2 IGFBP5 PIEZO2 ADAMTS9 LMAN1L HOXC10 CXCL14 RTN1 RRBP1 ANGPTL1 CHST6 SLC40A1 QSOX1 SMAD6 MMP27 TWIST1 ITGA11 ISLR CCN1 FKBP11 PPP1R9B DIO2 IL17REL FGFR3 FAT1 IL15 PCDHGC3 DCN BASP1 MFAP5 GJA1 ENPP2 ALCAM CACNG5 TMEM170B CDO1 COL6A1 MMP23B PALD1 PDGFD TMSB4X PLXNA4 FBLN7 PCBD1 ECM2 COL5A1 FREM1 GUCY1A2 LY6E DPYSL3 LASP1 TNFAIP6 IL11RA HSD17B7 BAMBI MOSPD2 AHCY ELN HAS2 IGFBP4 RUNX2 SLIT3 COL1A1 SIK1 ADAMTS3 PTGS2 TRPS1 SMS PLTP GNG10 PCDH18 LUZP2 ADAMTSL2 CCDC80 GPC4 TGFBI ITGB3 GEM OLFML3 CPN1 F10 ANXA1 LOXL2 SOX18 NCAM1 CXXC5 IGFBP2 ASXL3 FILIP1 MGLL DPEP1 LOXHD1 ALDH1A3 FBN1 TNFAIP2 TFPI2 SPON2 WNT11 FBN2 VTN MRAS MTSS1 CTSK FSTL1 TSKU NTN1 COL3A1 AEBP1 EDNRA CDK2AP1 NKD1 FST ADAMTS2 VCAN FAT4 CD99 MARCKS SFRP2 BHLHE41 COL8A1 THBS1 PLPP3 PDGFRL CTSV GADD45G NDNF OLFM1 ADAMTS1 DIPK2A EN1 COL5A2 EPDR1 MME ACVR2B SLC35E3 COL6A3 VIM STX7 PPIC SERPINF1 SLC60A1 THY1 CALD1 PTHLH GPX3 EMILIN2 GPC3 FTH1 RAMP2 LGI1 TUBA1A LFNG TNFRSF6B TMSB15B CDH11 COL4A1 LAMB1 CYTL1 NRG2 RASGEF1A COL26A1 GABRA5 C1QTNF4 MDK LTBP2 PMP22 AQP1 RSPO1 CXCL12 ISLR2 TGFB3 ID4 MYH10 PLPP1 BMP4 C1QTNF6 GPM6B INHBA RARRES1 ANXA6 MOXD1 EPB41L3 NPR3 CRLF1 SEPTIN11 LUM COL6A2 COL4A2 PITX2 TPST1 EFNB1 COL12A1 OGN MASP1 THBS2 ITGA9 PIK3R1 CRISPLD1 DLGAP4 GCH1 CLEC3B ACE MXRA8 CPZ PDGFRA LPL ANGPTL2 FRZB EMID1 PROM1 HSP90AB1 CRISPLD2 S100A10 PPIF PDIA5 FBLN2 DYNC1I1 GSTA2 SPARC FAP SFRP4 NELL2 RARRES2 MMP2 WIF1 ARG2 NID1 COLEC12 PHEX C1S OLFM3 CPXM2 MFAP2 SRPX SOD3
Column: mmc7.xlsx-C10-gene

Genes (135): CDC42EP4 LAMB2 PMP22 LYG2 AEBP1 VIM MAP7D3 TFPI2 PODXL SOX18 RGS2 SDCBP ENG AK1 BLMH TFPI SLCO2A1 ATF3 RAMP2 STAB1 HEYL PECAM1 VWF IGFBP7 SLIT1 TMEM229B BMP4 SOCS3 IRF4 S1PR1 CUX1 GPX3 MYCT1 GADD45G CD34 HSPG2 EMILIN2 ARAP3 CD74 GATA6 ANGPT2 PTPRB FLI1 CMTM8 SHE PTPRR TNFRSF19 PLK2 ESM1 ANXA6 MGLL TMSB4X TMEM158 UHRF1 APLN NOS3 EMID1 ANLN PLPP1 SULF2 CDH5 PLCD1 ADGRG1 CCN1 HSPB9 ACVRL1 ANPEP AQP1 CDK2AP1 PALD1 LMCD1 RARRES2 CREM SLC16A1 OLFML3 TNFAIP2 PALM2AKAP2 PALM RARRES1 COL4A1 ADAMTS1 RASSF1 ID1 FZD4 TAL1 PTHLH RCAN1 MYH10 FDPS ID3 MARCKSL1 ANXA1 DGUOK LBX2 HOXB7 KCNE3 HES4 SORBS2 ANGPTL2 COTL1 CFD IRF7 HMGCR S100A10 VIP LFNG DLGAP5 MARCKS TIMP3 EBF3 SEMA6A KLF2 KITLG IRF1 HERPUD1 INSIG1 PPP1R9B APOLD1 ATOH8 LMO2 ENPP2 TSPAN6 FLT1 DAAM1 CCL21 PHLDA2 COMTD1 LMAN1L SMAD6 NFKBIZ TBX1 TNIP2 NUSAP1 ALCAM TSC22D1
Column: mmc7.xlsx-C11-gene

Genes (8): C5 C3 C9 C7 C2 C6 C12orf57 C4A
Column: mmc8.xlsx-Sheet1-Cluster

Genes (7): WNT5A CTSC GNAI2 LAPTM5 SGK1 TYR MITF
Column: mmc9.xlsx-Sheet1-Gene

Paper: PMC10875617
